Paper: PMC8127222
Gene lists read by software from the paper's tables and supplementary files (Rummagene). Names were converted to human gene symbols, whatever the organism studied; row order is not kept.

Column: 12964_2021_Article_737.nxml--Gene
Caption: on KCTD family’s role in cancer and the pathways involved is summarized in Table **1**  Differential expression of KCTD family members in human tumorsMolecular targetKCTD10TNFAIP1KCTD13KCTD11KCTD21KCTD6KCTD15KCTD1SHKBP1KCTD3KCTD12KCTD8KCTD16KCTD5KCTD2KCTD9KCTD20BTBD10KCTD7KCTD14KCNRGKCTD19KCTD4
Genes (23): KCTD3, KCTD2, KCTD11, KCTD6, BTBD10, SHKBP1, KCTD20, KCTD19, KCTD4, KCTD7, KCTD12, KCTD1, KCTD15, KCTD5, KCTD21, KCTD13, KCTD16, KCNRG, KCTD8, TNFAIP1, KCTD9, KCTD14, KCTD10
